Paper: PMC9983575
Source: Rummagene, which extracts columns of genes from supplementary tables. Genes are given as human symbols even where the study used another organism, and not in the table's order.

Column: jir-16-827.nxml--Gene
Caption: had p-values < 0.05 and | log2FC | > 0.6 in psoriasis and atherosclerosis (**Table 2**)  The p-value and logFC of 38 Key Genes in GSE28829 and GSE78097logFCVAMP8RAMP3CA2CD93SELPRGS2NR2F1BTN3A2SERPINF1CHIT1CLEC2BPSMB9ITGA4IL2RGCOL15A1SLNITGALHK3SELPLGCD8ATMEM51OXSMVAV1EGFL6PSENEN
Genes (25): TMEM51 CHIT1 CD8A HK3 VAMP8 NR2F1 ITGAL COL15A1 SERPINF1 RAMP3 EGFL6 CLEC2B SLN BTN3A2 PSENEN ITGA4 CD93 IL2RG SELP OXSM PSMB9 CA2 RGS2 VAV1 SELPLG
